Source: Rummagene, which extracts columns of genes from supplementary tables. Genes are given as human symbols even where the study used another organism, and not in the table's order.

Genes (16): IL1A, SETX, ATP6V0D2, IL1B, CDKN2A, ATG13, RIF1, PPP1CA, FOXO3, ATG7, BECN1, IL6, ATG4B, ATG3, ULK1, ATG12
Column: 41421_2023_551_MOESM1_ESM.pdf-7-qRT-PCR_Mammalian_cells
Caption: a non-permissive temperature (37 °C)31 significantly increased the intracellular H3pT11 (Fig. 1a; Supplementary Fig. **S1a**)  Supplemental Information

Paper: PMC10336126
